Paper: PMC11512568 (part 4 of 4)
Source: Rummagene, which extracts columns of genes from supplementary tables. Genes are given as human symbols even where the study used another organism, and not in the table's order.

Column: iovs-65-12-40_s006.xlsx-437_downregulated_genes-ID
Genes (411): CAPN5, ACER2, HKDC1, CRYAB, CEACAM1, TXNRD1, HLA-C, PLLP, TAPBPL, FAAH2, SPECC1, TFPI, SELENBP1, PIK3CG, CTSS, FBP1, IL19, STOM, OAS1, TMEM229B, GUCY1B1, BTC, CDH6, LYPD2, BID, PPP1R12B, CALML3, GGT1, PLEKHB1, TMPRSS4, BTN3A1, TRPM8, CCNDBP1, TMEM169, BEND7, NFAM1, PNMA8A, LPA, GPR143, CYP4V2, B3GALT5, SYT17, ERMP1, LRMDA, FUT6, CNTNAP3B, CLIC6, GLUL, NBEA, GBP3, TMEM37, TMTC1, RND2, MOGAT2, SLC5A1, SORBS1, FMO1, STS, HSD17B14, CPE, SCCPDH, PSMB9, POU2AF3, FAM131B, POU2AF1, LYPD6B, ILDR1, MET, UNC93B1, CHST6, TNFSF10, ARSI, CTSC, MYRF, TRIM2, ERN2, PLEKHG7, RNF150, GMPR, SLC35C1, RASSF6, BATF2, SLC5A8, IQSEC3, SAA2, RFK, NQO1, ALDH5A1, CORO2A, PIGR, SLC27A2, ERO1B, WNK2, REPS2, CLDN3, LARGE2, BTN3A3, ATP10B, SAA4, PRKAA2, CHKA, LYN, OSBP2, ARHGAP44, CARD11, BEX2, KLHL30, HLA-B, SGPP2, COL4A3, RTP4, LMO2, N4BP2L1, PEX6, DUOX2, OGFRL1, GBP4, CAPN13, SLC26A4, CHL1, SEMA3A, SLC7A2, DOCK8, KIAA0513, SLC34A2, ALPK3, SMOC1, NTN1, CAPN14, RAB37, B3GNT7, FUT2, TSPAN6, CMYA5, GLRX, PELI2, RCAN2, ABCC4, KLHDC7B, APOL1, CYP26A1, TLE2, DIO2, SYTL5, DUOXA2, MYEOV, BMERB1, FER1L6, FMO4, CPAMD8, TJP3, AGR2, SLC60A1, HERC6, NMNAT2, MUC20, JDP2, JCAD, RNASEL, CREB3L1, CLCA4, TMC5, ENPP4, SLC12A7, MITF, ITIH5, PLEKHS1, EHD3, SYTL3, CEACAM5, EPS8, NTRK2, NPTXR, SLC52A3, ALOX5, ATP23, BCAS1, SLC37A1, LXN, MUC16, NSUN7, GPRC5C, CCNO, PKN1, NDRG2, APOD, MTNR1A, MDK, IFITM1, SERPINB11, EPHX3, SRRM3, SVOPL, CYP39A1, HGD, SIRPB1, IGFBP5, KCNE3, DTX1, CFB, MUC4, CDC50B, CLDN16, ERICH5, CHST4, TPK1, S1PR1, CTSB, NCMAP, SOSTDC1, PPBP, FYB2, INSR, RYR1, TRIM31, MGAT3, COMP, BST2, SAT1, COXFA4L3, SCARA3, PRRX2, TMCO4, ADAM28, CEACAM6, STAT5A, GALNT12, AKR1A1, GNS, KMO, GCHFR, GPX2, PSCA, APOE, NOX1, GPNMB, PSMB10, SAA1, SEMA3E, TSPAN12, SEMA5A, ANGPT1, GDF11, FOLH1, SLC4A4, MAP6, CECR2, CLDN10, ALDH1A1, TRIM69, FIBIN, EDARADD, NKAIN4, CGNL1, BMP3, BCL2L14, DTX4, AQP5, TLCD4, EGFL6, MOCOS, ARFGEF3, MX2, VAV1, CASP10, GPCPD1, PON3, SLC16A7, GMDS, IRF1, GPR37L1, LGMN, SUOX, TNFRSF10C, GDF15, TSPAN1, NOS2, THEM6, APOL3, ACE2, ADGRL2, PLIN2, CYP27A1, EPB41L1, FRK, B2M, CPD, MYO5C, FAM107B, CXCL17, GOLM1, ENPP5, SLC44A4, PPM1K, HSD17B2, PDE9A, C2CD4A, CTSO, CHRNA7, ATP13A4, GRAMD1B, IL7, COL4A4, CEACAM7, PTN, LZTS3, SOX21, LGALS9, SLC40A1, DPYD, ZBTB7C, CXXC5, MUC1, SMPDL3B, PDZK1IP1, PIK3IP1, ANGPTL7, CLU, HMGCS2, DOK1, HSH2D, CPNE4, IRX6, SP140, TP53I11, SLC2A10, SLC15A2, LAMP3, FBLN2, C2, LHFPL2, EYA2, QPCT, LRG1, PRSS22, YPEL2, CCDC88B, GRIN2A, RAB17, DPYSL3, SIX4, ZNF648, ALDH3B1, WDFY4, SUCO, BAG1, PARM1, PPM1H, PODN, RASAL1, SLC12A8, TNFRSF11A, ADD3, TSPAN33, MYLIP, LUM, CLIC5, TCN2, CYP24A1, GK, PGCKA1, PTPRH, IL34, ATF7IP2, SPOCK2, VNN2, BAALC, GALM, ELF3, SLC1A1, BRINP1, KCNS3, RAB29, ADA2, LGALS8, PADI1, IL4I1, LCN2, CD55, UBE2L6, TSPAN3, FAM107A, SORBS2, CCDC69, SLC6A20, GSR, PSMB8, ABCD1, SELENOP, TMEM116, ETV7, B3GNT6, PDE4A, CCDC60, TTC38, ACACB, GCNT3, PRSS12, DHRS9, IDO1, FUCA1, CFI, IRAK3, NPL, DRC10, STAT4, MMP7, PIP, WFDC2, IL1R1, RRAGD

Column: iovs-65-12-40_s006.xlsx-78_upregulated_genes-SYMBOL
Genes (70): UNC5C, RNF207, GPC6, C1R, S1PR3, C1S, PLXND1, ANKK1, NEURL3, SHISAL1, EDIL3, PXDN, LRRC32, VWCE, ZNF469, ZG16B, SALL1, CMTM3, MEX3A, SLC43A2, MYLK, IL32, FHOD3, KIF26B, ITGA1, CCND2, SSC5D, SDK2, GABBR2, NES, TNC, VASH1, PABPC1L, MMP2, CCDC8, CLSTN2, FADS3, CSF1, CDH2, GLT8D2, GABRE, LRRN1, KDR, PHLDB1, MYL9, ZNF117, IGFBP3, ANK1, PLIN4, TNIP3, LOXL4, AMIGO2, COL4A5, MMP11, PRICKLE1, NGFR, FAP, NDRG4, LIF, VNN1, RBP1, ST8SIA1, EDA2R, ODAPH, EPHB2, GLIS3, FILIP1L, ST3GAL2, NHLH2, PLA2G2A

Column: iovs-65-12-40_s006.xlsx-78_upregulated_genes-ID
Genes (62): ANK1, ITGA1, ODAPH, TNC, SLC43A2, GABBR2, CCND2, VWCE, LOXL4, SSC5D, GPC6, FADS3, C1S, RNF207, EDA2R, GABRE, NGFR, ZNF469, EPHB2, LIF, PLIN4, MMP11, GLIS3, ZG16B, SDK2, NDRG4, PLXND1, CDH2, MEX3A, CLSTN2, PRICKLE1, PHLDB1, FAP, IGFBP3, GLT8D2, ST8SIA1, EDIL3, ST3GAL2, PLA2G2A, LRRC32, SHISAL1, NEURL3, FILIP1L, CCDC8, NHLH2, PABPC1L, IL32, CSF1, RBP1, NES, AMIGO2, S1PR3, C1R, CMTM3, PXDN, MYL9, MMP2, FHOD3, COL4A5, KIF26B, MYLK, LRRN1

Column: iovs-65-12-40_s007.xlsx-99_downregulated_genes-SYMBOL
Genes (99): CEP70, KRT12, RYR1, SLC4A4, GPR37, ALDH3A1, ACSS1, MBNL3, HGD, MATN2, MSMB, CNTN4, CCK, NINL, TRNP1, ADI1, MPPED2, SCIN, ANGPTL7, ALDH1A1, BCAM, NTRK2, RASSF6, ITIH5, KIT, LYPD6B, GSTA4, HPGD, ARHGAP20, UBE2Q2, PCDHB13, CUL4B, MYOC, FAM169A, GPM6A, MSI2, OLFML3, FOS, DSG1, CA8, EPHX2, TRPM3, CLU, TRIM36, CCDC3, ROPN1B, COL4A3, KLHL14, COL12A1, VIT, FSIP1, NBEA, IGFBP2, DAPL1, SLC12A2, ALS2CL, CHL1, SLC6A20, CPAMD8, CRLF1, IL20RA, MEIS1, LPA, NUDT16, CTSF, SRPRB, HTRA1, SELENBP1, WNK2, CRYAB, XKR4, PLCB4, CYP26A1, GYG1, HSD17B2, ATP23, GHR, KIF21A, ANGPT1, BMP7, BAG1, MOXD1, DMRTA2, NLGN1, BBOX1, CADPS2, SLC26A4, PAX6, B3GNT6, PRODH, CLCA4, SEMA3E, LAMB4, RCAN2, TCEA3, COL4A4, ALDH1L1, CYB5D2, ARL4D

Column: iovs-65-12-40_s007.xlsx-152_upregulated_genes-Unnamed_2
Genes (18): TPST1, B3GNT5, TNFAIP3, LBR, SLC9A7, MELTF, CXCL9, PRR7, GALNT10, SERPINB2, KDM6B, SERPINE2, PANX2, TTYH2, CCNA1, TAGLN3, SEMA7A, CD83

Column: iovs-65-12-40_s007.xlsx-152_upregulated_genes-Unnamed_4
Genes (29): SYNJ2, KRT17, TINAGL1, COL1A2, CA12, FSTL3, LTBP2, COL1A1, KRT6A, ROBO4, NOCT, PLEKHA4, MYL9, PLXND1, SMURF1, NTM, MMP2, ADGRB1, SPRR2A, TPX2, FSCN1, MFAP2, TIPE1, RHCG, IFI6, SLC29A3, GRB10, IFIT1, SF3A2
